Paper: PMC8886110
Source: Rummagene, which extracts columns of genes from supplementary tables. Genes are given as human symbols even where the study used another organism, and not in the table's order.

Column: fimmu-13-821533.nxml--Inhibitory_KIR
Caption: Most of the KIR ligands are MHC molecules, as reported in **Table 3**  Human KIR and their cognate ligandsKIR2DS1KIR2DS2KIR2DS3KIR2DS4KIR2DS5KIR3DS1KIR2DL4
Genes (5): KIR3DL3 KIR2DL4 KIR2DL1 KIR3DL2 KIR3DL1

Column: fimmu-13-821533.nxml--Unnamed_2
Caption: Most of the KIR ligands are MHC molecules, as reported in **Table 3**  Human KIR and their cognate ligandsKIR2DS1KIR2DS2KIR2DS3KIR2DS4KIR2DS5KIR3DS1KIR2DL4
Genes (7): KIR2DS2 KIR2DS3 KIR2DS5 KIR3DS1 KIR2DL4 KIR2DS1 KIR2DS4
